Gene lists read by software from the paper's tables and supplementary files (Rummagene). Names were converted to human gene symbols, whatever the organism studied; row order is not kept.

Genes (6): AQP1, DBP, HR, NDUFB6, PVR, SGSM3
Column: ACA-18-172.nxml--Baseline_parameters
Caption: Baseline hemodynamic parameters between the two groupsHRSBPDBPMAPCVPPCWPCOCISVRPVR

Paper: PMC4881645
